Paper: PMC8165392
Gene lists read by software from the paper's tables and supplementary files (Rummagene). Names were converted to human gene symbols, whatever the organism studied; row order is not kept.

Column: Table_4.xlsx-T4-Unnamed_7
Caption: Click here for additional data file
Genes (228): DIS3L, ZNF236, VPS26B, GALM, NEK11, CDR2, SCARB2, PIBF1, CSRNP2, MAML2, BPNT2, SLC10A7, AZIN1, RIOK2, IDE, MTRFR, IL6R, UNC119, ZNF585B, NME6, TCP11L2, HSH2D, CNOT11, PMS1, BRWD3, LMTK2, PDE6G, CAMKMT, FASTKD5, CHST14, PITPNA, COA5, LRRC8C, C9orf85, ZNF816, PDHX, GOT2, YJU2B, ZNF441, RP2, LRRC7, FOXRED1, TMTC4, L3HYPDH, ZNF582, CWF19L2, CD83, GNA13, GALNT10, TWF1, SLC20A1, RHOG, PLSCR1, CA2, ZNF136, WDR25, ANKRD27, TMED9, TIMM23B, FAS, EOLA1, KDM6A, TASOR2, CYB561, COG5, RLIM, AFF4, SCYL2, FNDC3B, ITPRIP, ACER3, HAVCR2, PRPF4, ZNF766, RPUSD4, NUDT2, GPR174, AGFG1, DHRS12, WDR53, PLAAT3, ATR, ALG2, THEMIS, BATF, LDLR, IFI44L, RDH10, RIGI, XPO7, LIMK2, PPP3CC, DNAL1, TMEM106C, HAGH, TNFRSF9, SC5D, BRMS1, SFMBT2, ATXN1L, UBIAD1, STRADB, ANKMY2, RNF139, H2BC21, APMAP, NKIRAS2, ZNF654, AREL1, CYBC1, WASHC2C, CDYL, GDAP2, LY9, KCTD18, SMIM13, EGR1, NUP37, PGBD4, ZFY, USP25, RTTN, PSMG1, PKNOX1, NT5DC3, PAF1, PSEN1, NEK3, POLDIP2, RCL1, ZNF662, EPG5, ZNF37A, THAP6, PLA2G12A, WDR45, GDF11, MAD2L1BP, CRTAM, SLC3A2, TUBA4A, CHM, MOAP1, DYNC1LI2, MSRB1, ERAP2, ADIPOR1, ALKBH5, ARRDC4, THAP1, ZNF708, PFKFB2, TCTN3, ARFGAP2, RELCH, SACS, GALK2, TOMM70, RAE1, MRPS12, ADA2, STK25, NSMCE2, RASSF1, WDR44, RSAD2, GNPDA2, ZFP90, LMBR1, SERAC1, MOB3A, DHX32, C4orf46, CEP128, NEK7, ATP6V0D1, NFXL1, EFHC1, IFIT1, POLR1E, MCCC1, PLAA, ACOT9, NAGK, COQ3, TMEM184C, MIEF1, CTNNBL1, RBM4, TMEM9, SLC46A3, RNF38, HPS4, JAK2, OXSR1, USP46, LRRC40, NRAS, AIFM1, ZNF701, FBXO4, GRSF1, BORA, ACTR1A, ADAM8, ICA1L, RABEPK, MLH1, MAT2A, SNRNP25, ZNF184, UBL3, TUBGCP3, ZNF263, TAMM41, FRY, FBXO30, ATF3, CAPS2, MCTP2, HMG20A, INPP4A, NCBP1, IL23A, DCTN2, CXCL8, METTL2A, NR4A3

Column: Table_6.xlsx-T6-Unnamed_6
Caption: Click here for additional data file
Genes (38): ZNF582, NEK11, RDH10, LRRC7, COQ3, CTNNBL1, NT5DC3, CYB561, ATXN1L, MCCC1, IFI44L, ZNF662, SLC3A2, ACER3, THAP1, FNDC3B, SFMBT2, HAVCR2, ANKRD27, CXCL8, LMBR1, LDLR, ATF3, METTL2A, IFIT1, MSRB1, ZNF766, RBM4, MCTP2, THEMIS, LMTK2, IDE, CDYL, NR4A3, PLSCR1, RNF139, EGR1, STK25

Column: Table_7.xlsx-T7-Unnamed_6
Caption: Click here for additional data file
Genes (36): SPNS3, GZMB, SLC25A17, RRM1, ZNF407, DTNBP1, RTN4IP1, TRIM21, RHBDD1, DOLK, CAMK4, GINS2, SPG11, GALM, IL15RA, FOXO1, TNFSF8, FANCB, NIF3L1, TIGD1, EPSTI1, PLCE1, EGR1, RORC, HLA-DPB1, GALNT10, FECH, VAPB, MOCS2, TOMM34, DMAP1, SLAMF7, ARFIP2, DOP1A, RFT1, TDP1

Column: Table_5.xlsx-T5-Unnamed_7
Caption: Click here for additional data file
Genes (215): NSFL1C, MOCS2, TSPYL4, CTSA, MARCHF8, HSCB, EEF1AKMT3, NSMCE3, SPG11, RNF207, TMED3, PAF1, STING1, ST7, ZNF624, POLR3K, EXOSC2, SMC6, NIF3L1, VAPB, GZMB, ZNF816, CHD8, UPF1, CAMK4, MIEF1, DHPS, FUCA1, SAAL1, TCAF1, TRMU, SLC25A17, ANO6, RTL8A, BPGM, TRIM21, RPS6KC1, CBR1, IFIT3, FANCB, DGCR6L, GPD1L, ANAPC7, HDAC7, B4GALT4, CRK, RRM1, EPSTI1, WDR53, CHAC2, OLA1, NCOA6, SDE2, RAD18, ZNF559, TNFSF13B, GALNT10, MSANTD4, GBA2, ARFIP2, PHACTR4, FOXO1, TDRKH, FLAD1, ACLY, PPCDC, MPRIP, FHOD1, RFC4, NR1H2, LYSMD2, GOLGA5, COLQ, LANCL1, ARHGAP9, STX12, MTIF2, DMAP1, ARHGEF7, MED6, COQ5, ANKRD13A, DENND1A, DTYMK, NUP37, FUNDC1, UMPS, SCRN1, TNFSF8, ZNF518B, ZNF302, PCGF6, RGS19, CDK4, CCT6B, AREL1, TYK2, MRPL15, TP53BP2, DNAJC17, GALM, EXOSC3, STIP1, ACADSB, PDZD11, INTS4, SLC25A28, FBXO22, SERTAD2, CENPL, TMEM254, CNOT6, AMPD2, MTRF1, ARFGAP2, P3H1, RRAS2, MX2, FBP1, TMEM60, PLCE1, MAN1A1, ASF1B, SCRN2, UAP1, AFF1, CCDC85B, PI4KA, COASY, FYCO1, RTN4IP1, OSTM1, APC, B3GALT4, GINS2, ITGA5, ZBTB11, TLR2, UBAC1, SLAMF7, HADH, ZNF256, XPO7, LCORL, RFT1, PURB, PCYOX1, TOMM34, PHF6, NKIRAS2, RNF24, HEXD, MPI, SNRNP35, BTD, PLCL1, CMPK2, FAF1, TXNRD1, FECH, SPNS3, RORC, BTBD10, ZNF274, RFC2, RRAGB, OSBPL11, HLA-DPB1, ZNF616, CYBRD1, PAN2, DMTF1, ZNF407, PIK3C3, ZNF180, LGMN, CHML, WDSUB1, SMIM14, PEAK1, EGR1, DOP1A, TDP1, HPS5, GALNT11, ABCD4, RHBDD1, PIGB, IFIT5, SPTSSA, IKBIP, ARV1, PDE6G, DTNBP1, MEX3C, PPP3CC, ZCCHC3, CCR3, AIRIM, HEMK2, ZNF30, KLF4, OMA1, VPS37A, PDHA1, TIGD1, GALK2, NEK6, DOLK, PRCP, UROD, FANCM, MTHFD1, L3MBTL3, IL15RA
